Paper: PMC13785101 (part 1 of 2)
Source: Rummagene, which extracts columns of genes from supplementary tables. Genes are given as human symbols even where the study used another organism, and not in the table's order.

Column: Table1.xlsx-S1-Supplementary_Table1_Summary_of_target_genes_for_PFAS_PFOA_and_PFOS
Genes (567): ATP5F1A, PANK1, HSPA9, HSPH1, CTBP2, MT-CO2, ABCG5, PCTP, ACSM5, EPHX1, PSMC4, MT-CYB, EHHADH, NR1D2, PIK3C3, APOC3, DNAJA2, THRSP, NR1I2, CD59, DNAJA1, ACOX2, RAB6A, SLC25A34, CIDEC, HACL1, SHMT1, FASN, CREB3L3, ASNS, SLC25A30, FABP5, IER3, A2M, BAD, CXCL12, SLC27A2, SERPIND1, ERN1, CFTR, TFRC, BHMT, MRPL38, ACTA1, CLEC4F, MGST3, ABCG1, RAG2, ACACA, CASP9, NCAPD2, GPX3, FABP4, SLC27A4, ABCG8, ECH1, EIF2B3, AKR1C1, PLPP3, G0S2, PSMB3, MAPK3, CXCL10, CCNG2, F7, GDE1, MBL2, BMP7, GPX2, CYP17A1, ODC1, PSMC5, CXXC5, CPS1, PSMB4, PSMA7, ACAA2, ATF4, UGT2B10, SRD5A1, PPIF, ACSL5, JUN, MIOX, SLC27A5, ACADVL, MT-ND2, ALDOA, ECI2, ABCB11, TP53, ALPL, APOA1, GK, EIF3H, MYO5B, NEURL3, ACAD10, TBP, LOX, ACAT2, IFRD1, CFB, GCK, P4HA1, PCK2, ATG3, OSGIN1, GPT, ALDH1A1, PSMC2, ECI1, SREBF2, NOS3, TRAF2, LIPC, ENO2, CD36, RBL2, SLC38A4, CPT2, HSDL2, CBR1, APLF, GPD2, CXCL8, SLC3A2, MYC, PDK4, ACSL1, BIRC5, SQLE, MFN1, AK4, GCH1, ACADM, IDI1, ACO2, ERP29, HHEX, CPT1B, MAP1LC3A, PON1, CES3, DGAT1, SLCO4A1, DDIT3, CPT1A, C1S, ADH7, RRM2, CYP4B1, IGFBP2, CYP3A4, LPL, CTSC, XBP1, HSPB1, PSMA6, MMP9, CYP19A1, PIK3C2G, C9, COLQ, ST3GAL5, PNP, HNF4A, HSD17B2, GSTM4, MX1, FBXO21, PKLR, MGLL, CHKB, ANKRD1, NR1I3, ETFDH, SLC25A47, HADH, KRT18, CYP2A6, SRL, ID1, PSAT1, ACSF2, CASP3, STAT6, G3BP1, TLR3, CRYBA2, FDFT1, NFIL3, HNRNPAB, VILL, ATF3, CALU, PRDX6, APOB, FGA, C4B, CCT3, ACAA1, SREBF1, HSD11B2, CFH, ANGPTL4, NCEH1, LCAT, CCL2, COL6A3, CYP51A1, POLR3H, ZNF850, CYP1A1, KHK, FOS, ABCC5, CRAT, ACSL3, PCNA, HADHB, VLDLR, ABAT, ENO3, PSMA5, HIGD1A, ADTRP, SULT1A1, KRT19, CTSD, EGR1, F11, TNF, PSMB5, SPP2, APOA4, KLHL31, THOP1, JUNB, NPM1, IL20RA, TRIB3, CRYAA, RGS8, P4HA2, SRD5A2, CDKN2A, CES1, ANXA7, HSPA8, ACADL, LIPG, AHSG, ARL4A, CSRP3, CES2, C2, CCNE1, HMGCS1, DGKH, SERPINE1, APOA2, EXTL1, ASS1, CHRNA2, SLC10A2, CCNG1, ABCB4, GSTT2, ABCG2, IGF1, GSTA5, NIBAN1, CCNA2, SQSTM1, F2, ACOT4, HLA-DRB5, GSTA1, NAXE, SLC2A12, PDIA6, SDC2, VNN1, MT-CO3, SLC38A2, PSMD4, MMP2, ACAT1, PPP1R15A, SDHA, PSMB8, SOD1, PSMC1, COMT, TRIM63, TNIP1, UCP2, ATP1A1, PXMP4, HMOX1, PTGS2, TSKU, HSPA1B, ACOT1, PHGDH, NR5A1, SLC40A1, SLC27A1, KLKB1, GAPDH, RABAC1, AR, ARG1, FABP1, ABCD3, MCM2, SLC10A1, MAT2A, HDC, SHBG, RPL18, GRN, PTER, INHBE, HKDC1, BUB1, AQP3, CYP11A1, LDLR, HMGCS2, ACP3, CYP27A1, NSDHL, ALDH1L1, ACOT7, ACOT12, FBP1, RAG1, APOA5, AOC2, CCND1, HSD17B7, APEH, POR, IGFBP1, PPA2, HSPD1, RARRES1, ADH4, FSCN1, TMEM14C, CYP1A2, MAP1LC3B, SH3BGRL2, APOE, ACSL6, CYP2B6, RELA, SLC6A6, VWA8, RPS5, HSPE1, TET3, C8G, OTC, HMGCL, TPM2, C1R, HSPA5, SERPINA1, PSMA4, ESR1, CCNB2, DGAT2, TNFSF10, LEPR, CYP39A1, APOC4, SOCS2, PLIN2, DNAH6, MTTP, PTEN, TXNIP, PPARGC1A, APCS, EBI3, RHOB, DECR2, CYP4A11, FBP2, USP10, CDH1, BCL2, DHFR, ABTB2, DNAJB1, SLC13A1, ACO1, B4GALT5, ACOX1, C3, MYH7, KLF15, FUS, SERPINE2, PEX19, PITPNB, NFE2L2, ABCC2, GSTM1, KYNU, DBI, FAM162A, SPX, ALDH3A2, HBA1, PSMD13, RPS10, GJA1, SCARB1, GPAM, CYP7A1, YARS1, ACAD11, PPARA, ADCY10, FADS1, SLC25A20, PLTP, CCNB1, PMVK, CDC20, BAAT, BAX, CAT, ID3, GCLC, FGG, HSD3B1, AQP9, PCK1, CXCL1, UBE2B, ALDH9A1, TARS1, DAP, HDLBP, CIDEA, HPRT1, ESR2, CYB5R3, ABCC3, SOAT1, ZGRF1, CNDP2, PPIL3, UGT2A3, IL6, HNMT, CYCS, DNAJB9, FDPS, C8B, NR1H4, DHCR7, G6PC1, SAA1, GSTP1, HSPA6, CALR, EEF1G, SLC7A11, SCD5, CDKN1A, FABP2, NR0B2, MGST2, GARS1, SLC22A5, HSD11B1, SLC2A1, GATM, COL5A1, LSS, DDC, C6, ACADSB, F10, CFI, DHRS4, ACOT8, ACSM1, MOGAT1, FOSB, PAX8, ALPK2, SGK1, GSTM3, NR1H3, CHAC1, PSMA1, HSP90AB1, CTNNB1, FMO1, SOD2, HSP90AA1, GLG1, OCLN, TF, FABP3, GYS2, DECR1, HGF, APP, CYP2E1, IL1B, HBA2, ACTB, HADHA, GCKR, CROT, LTBP1, GFPT1, CYP2C18, EPHX2, PPARD, ALB, HSD17B4, MT-ND1, CYP2C19, AKTIP, MAPK1, AKR1D1, STAT4, CDK1, ACSL4, SCD, UGT1A1, CEBPG, ELOVL6, GSTA2, PPARG, MSMO1, ALAS1, CDC34, FBXO30, STAR, IGLL1, NQO1, MMD, FGB, ACOX3, PEX11A, PRKAB1, TOP2A, ACOT2, ME1, CYP4A22, FABP6, MAFF, SULT1B1, HMGCR, MVK, CCND3, NFKB1

Column: Table1.xlsx-S1-Unnamed_1
Genes (411): CASP3, CHAC1, RAB9A, CYP11B2, SKIC3, KISS1, HSPG2, CRTAP, TNF, SLC25A20, PEX16, MTTP, HADHB, SBF1, HYCC1, GBP7, SLC1A4, SLC27A1, ELOVL6, MMP9, ATP2B2, GRAMD1C, PLIN2, ACSS2, CYP3A4, CTSK, ALCAM, IFT20, TBK1, SERAC1, THRSP, TET2, NR0B2, KLF11, NOS2, SOX2, HAO2, PARP1, PCNA, HSD17B4, RAG2, EBP, EGR1, AFM, ABCG5, SULT1E1, SERPIND1, EEA1, GJA1, SLC25A29, ACSL5, ATP5PO, EHHADH, HNF4A, FGFR2, GSTA5, F2, PID1, TP53, CLPTM1L, SLC1A3, HSD17B3, DNMT3B, CPS1, THRB, SCD, FDFT1, TRAPPC8, CNDP2, GAS6, ATXN2L, SMC4, ACSL4, FABP4, SLC22A25, COL4A2, BDNF, ECI2, CES2, GSTM3, HTRA3, ACADS, AQP8, ROR2, HHEX, FABP1, KIF21A, FOS, AASS, GNMT, GLUL, CLTRN, IL1R1, UGT2B7, GSTP1, CRIPT, CYP2B6, GADD45G, CEBPD, ACSL1, HMGCS2, CYP2C8, GCK, CD36, ENGASE, SH3BP4, CYP27A1, DHX58, TAP1, SELENOW, PDK4, CYP2C19, CELA1, ATP5ME, CYP51A1, STXBP3, RAG1, SMG1, ASS1, SLC3A2, CARS1, MCMDC2, CCN2, LSS, ADH4, IGFBP1, STAR, ABCC2, DHRS7, MBL2, SREBF1, LUC7L3, MAPK8, ACOT1, GSTM4, CYP4A11, UGT1A1, CYP1A1, ATP5F1E, TP53INP2, HAVCR1, MEF2C, BAX, ABCG8, CYP17A1, HSPA8, CYP2E1, OTC, HDC, SLC37A2, GK, PEX14, UGT2B10, XPNPEP2, ACAT2, SLC7A11, NSDHL, PCM1, CREB1, CYP7A1, INSR, ACACB, YARS1, BCL2, S100A8, KDR, PEX11A, SMCHD1, CA2, APOA2, ACOT2, OCLN, SPP2, SERPINE1, NISCH, SLC22A10, GOSR2, UCP2, MLXIPL, PCTP, KHDC4, CPT2, ABCG2, FADS2, MYO1B, CCNG2, NDUFA5, SLC6A12, RPL35, NR1H4, DGAT2, INO80D, CSRP3, GGH, CHMP3, GSTT2, CPT1B, GPT, DNAJC13, CREB3L3, DAO, RARRES1, TNFSF10, NFKB1, HGF, LPL, GAP43, PEX13, ITPKA, PHGDH, STX19, CYP4A22, SRD5A1, EPHX2, C3, ALAS1, LDLR, SLC1A5, RUNX2, ADH1A, PDE8A, HSDL2, PEX3, IL6, STC1, ACADM, NCAM1, RELA, SLC27A4, FDPS, BRMS1, DLC1, EPHB4, PEX19, F11, UCP3, FKBP4, CASP14, BLVRB, G6PC1, CRTC3, PLIN4, HPGD, XDH, PMVK, GCLC, EXOSC1, GPRC5B, METTL4, NQO1, ACOX1, STAB1, SLC2A2, SOD2, SEC23B, ACSL3, SOD1, SC5D, PAFAH1B3, FASN, GPX3, PSMA2, LMBRD1, GRIA2, CDKN1A, SREBF2, CDC37L1, PTGIS, CXCL2, SLC6A6, ACADVL, LYPLA1, PDAP1, SLC38A4, SRSF11, TM7SF2, STRN3, MAPK3, F13B, ARHGAP44, PXMP4, BAD, MCRIP2, CHD9, DNMT3A, TELO2, FAH, ANGPTL4, SLC27A2, DECR1, GRIN2B, LRRC40, CASP9, ACAA2, PELO, ACADL, ABCG1, APOA4, EIF3J, DDR1, PEX12, MSMO1, DCN, RGCC, HMGCR, CDK1, PSMD1, GDA, CXCL8, SF3B1, TEK, ABCA1, PPARA, ALDH3A2, CXCL10, PNN, SLC7A1, CRYBA2, ACAA1, ELF3, JUN, NPPB, GPX8, ALAD, HMGCS1, ESR1, PBLD, MALT1, EPHX1, PPARG, CLU, CXCL1, NCOR2, ZFC3H1, CEP135, ANXA13, ECH1, CDH1, PANK1, NOL6, GATA4, ADGRG1, ARG1, ULK3, BAAT, MPDZ, NR1H3, MMP2, NANOG, HSPB9, NFE2L2, PAXBP1, TJP1, PNISR, SCYL2, ACACA, ME1, SCD5, DENND1C, PTGR1, SQLE, IDI1, SLC38A3, PSMB1, HMOX1, ZRANB2, ARPC1B, CYP11A1, AQP9, CYP19A1, TNNT2, SLC7A5, ALDH1A1, MAPK1, PEX1, SAMSN1, RSRC2, DECR2, INSIG1, ABCB11, CDKN1B, CAT, RBM41, ATP1A1, THRA, POR, IFNG, SOAT1, PAX8, HADHA, PPARGC1A, SELENOP, DHCR7, SLC38A2, ZMAT1, HADH, PKLR, PPP1R3B, CROT, PIKFYVE, ECI1, SCARB1, SNAI1, CPT1A, APOA1, ACAT1, HBA2, DIO1, CCL2, TH, PSMB6

Column: Table1.xlsx-S1-Unnamed_2
Genes (782): CTSK, ATG3, F7, CIDEC, KIF21A, HAVCR1, FSCN1, FKBP4, SOCS2, ABCG5, GAS6, CYP3A4, THRB, DECR2, SEC23B, PSMC2, XBP1, PFAS, CES3, UGT1A1, SREBF1, SLC10A1, DNAJB1, RGS8, ACSF2, SLC7A1, PPARA, SLC27A5, ALPL, HSP90AA1, EBP, CPS1, SH3BP4, CHAC1, IFRD1, FBP2, ACSL6, ALCAM, NR1D2, RGCC, GSTA1, ACADVL, PNISR, BLVRB, CDC34, APOA4, AHSG, VWA8, DBI, C9, ZRANB2, HKDC1, A2M, RPL18, GNMT, SLC1A3, PIK3C2G, SBF1, ACSS2, PSMB1, CDC20, LUC7L3, BRMS1, NPPB, SERAC1, UBE2B, ACOX3, B4GALT5, SQLE, GPT, RAG2, FMO1, PSMC4, FABP2, PSMD13, IGLL1, LEPR, TOP2A, HSPA5, EXTL1, APOE, STAT4, ACO1, F11, CLEC4F, PEX12, SERPINA1, CRYAA, TM7SF2, GADD45G, CYP39A1, KLKB1, THOP1, UCP2, ATP1A1, OTC, SQSTM1, PSMB5, MMP2, SLC27A2, CYP2A6, SKIC3, CD59, MALT1, BDNF, SLC13A1, KHK, DNAJA1, FGB, RAB9A, C4B, SLC25A20, CXCL12, CCNG2, GCLC, PARP1, IL1R1, SERPIND1, HAO2, PRKAB1, TELO2, VILL, ADTRP, PAFAH1B3, CROT, SOD2, CAT, TP53, KLF11, PLIN4, RUNX2, AQP9, MYO5B, ATF4, APOA2, CCND1, ACOT1, EPHX2, ELOVL6, IFT20, SHBG, TP53INP2, FASN, CYP1A2, SGK1, SERPINE2, FBP1, MFN1, CELA1, GOSR2, C3, CASP9, ACADSB, DDC, PSMA6, TAP1, SULT1E1, PCK2, STRN3, F2, EEF1G, HIGD1A, NISCH, C8B, SRD5A2, P4HA1, FOSB, PEX11A, RELA, ATP5F1A, G6PC1, PCK1, ABCD3, ACACA, CNDP2, ADGRG1, CEP135, SULT1B1, RABAC1, CCN2, CDKN1A, PDIA6, GFPT1, TRIM63, METTL4, CRIPT, IGFBP1, SCARB1, CYB5R3, NR5A1, HSPA8, HGF, LIPG, SPP2, GPX3, GSTP1, XDH, ST3GAL5, GRAMD1C, CTSC, GJA1, CXCL10, CRTC3, SOAT1, BMP7, PEX13, GPX8, CA2, HSD17B7, EIF3J, ACAA2, SLC2A12, PON1, APOA5, ACAD11, MVK, SLC7A5, SMCHD1, GPD2, PSMA1, DNAJB9, CDK1, ACAT1, ECI2, MMP9, FABP1, C2, MT-ND1, HADH, PSMA4, HSPA6, SOX2, LTBP1, CDC37L1, NOS2, ATXN2L, CFTR, NR1I3, AOC2, ATP5PO, CASP3, CDKN1B, PKLR, HBA2, SLC38A3, ALDH3A2, DGAT1, FABP5, AKTIP, ID3, ULK3, ACSL5, APOB, INSR, ANXA7, SH3BGRL2, ANKRD1, PRDX6, GLUL, FGA, CCNA2, CCNE1, BUB1, ASS1, ACSL3, KISS1, SERPINE1, HHEX, SOD1, RPS10, HBA1, LYPLA1, TPM2, AR, INSIG1, GSTM3, GCK, GGH, SLC2A2, COL4A2, BAD, ERN1, KHDC4, P4HA2, DNAH6, NCAM1, PLPP3, SLC6A12, EIF3H, SPX, ESR1, SLC25A34, DGAT2, NOS3, ZNF850, SLC1A5, CYCS, TRIB3, ABCC3, MBL2, PNP, ARPC1B, MGST2, FOS, IDI1, VLDLR, MSMO1, HDLBP, APOA1, HSD17B3, PCNA, NFKB1, ETFDH, ACADL, MTTP, TFRC, PEX14, EGR1, MAP1LC3B, BHMT, ARG1, GPRC5B, CDKN2A, FAH, CCNG1, MMD, JUN, RAG1, EXOSC1, TNNT2, CSRP3, SMG1, EBI3, NCAPD2, NR1I2, CYP4B1, AKR1D1, DDIT3, TET3, TNFSF10, LRRC40, ACP3, CYP2C18, SC5D, PPIF, MGLL, DNAJA2, PSAT1, NAXE, CES2, MCMDC2, SNAI1, ECH1, STAR, TXNIP, HSD11B2, ATP2B2, ZMAT1, MYC, SULT1A1, HSP90AB1, SLC2A1, PTGIS, PPIL3, NR1H3, RAB6A, ACSL1, ACTA1, ANXA13, ALAS1, SLC22A25, FABP4, GRIA2, PEX19, EIF2B3, PEX16, AASS, CALR, CYP2C19, PDK4, APP, GLG1, FGG, NPM1, FAM162A, UGT2B10, PSMB4, ACAT2, ALPK2, HSD17B4, NCOR2, ENO3, CCT3, PHGDH, APEH, ABCB11, SLC37A2, BAAT, POR, CRAT, MYO1B, SRL, APCS, STXBP3, PSMB3, CALU, ATP5ME, FBXO21, CREB3L3, ALB, PSMA2, CLTRN, FADS2, CYP51A1, MCRIP2, IL6, RBL2, PCTP, EPHB4, PSMC5, PSMA7, COMT, PSMB8, LSS, CASP14, TSKU, CXCL8, ALDH1A1, GATA4, GATM, PPA2, ACAA1, ADH7, SLC3A2, CIDEA, ME1, PMVK, CYP11B2, RBM41, PAX8, SLC38A4, PEX1, PTGR1, RSRC2, PPP1R15A, STX19, HSD17B2, XPNPEP2, PAXBP1, SCD5, KLHL31, HACL1, SREBF2, ACADM, PPARG, PELO, RRM2, CD36, GDE1, CBR1, CFH, GCKR, DHRS4, LDLR, ADH1A, ACOX1, SLC25A47, DNAJC13, STAB1, CYP27A1, HMGCS2, ACAD10, PID1, NANOG, CFI, FADS1, CCNB1, DHFR, MAPK8, COL5A1, PTEN, HSPA1B, SLC22A10, CYP2E1, CFB, CYP11A1, PSMD4, MAPK3, PPARD, PSMB6, PPP1R3B, ANGPTL4, GSTA5, NR1H4, FDFT1, COL6A3, ABCC5, TF, SELENOP, NFIL3, CARS1, LCAT, HLA-DRB5, NCEH1, CTBP2, DENND1C, SLC7A11, HSPH1, DCN, FGFR2, PXMP4, RPL35, ODC1, MLXIPL, GRN, CRYBA2, SLC25A30, BCL2, DGKH, TBK1, ZGRF1, MT-CO3, ADH4, HDC, SLC38A2, HPRT1, GSTA2, PSMC1, ACOT8, ALDH1L1, HSDL2, F10, CCL2, GARS1, CLU, PIK3C3, FABP6, OSGIN1, ABCC2, HMGCL, S100A8, PLIN2, ABCG8, TEK, UGT2B7, KDR, HADHB, IGF1, ACACB, GRIN2B, CYP7A1, THRSP, TBP, EPHX1, TARS1, FABP3, CTNNB1, HPGD, ATF3, PCM1, MT-CO2, ACSM1, CYP1A1, RHOB, USP10, CXCL2, ACO2, CPT2, ABCB4, INO80D, YARS1, PEX3, CHRNA2, NR0B2, DNMT3B, GDA, SLC27A4, GSTT2, ACOT12, CPT1B, ACOX2, CYP4A11, HSPA9, C8G, SLC22A5, SLCO4A1, ASNS, ARHGAP44, SLC25A29, EEA1, FUS, GPX2, LOX, MOGAT1, ACSM5, OCLN, MAFF, G0S2, NOL6, SRD5A1, CCND3, CXCL1, PNN, TNF, SLC6A6, CPT1A, DDR1, ENO2, SCYL2, RARRES1, SLC10A2, ENGASE, DHCR7, ABCA1, GAPDH, IFNG, SCD, MEF2C, TNIP1, HNF4A, ACADS, HSPB1, VNN1, ECI1, GCH1, MCM2, HSD11B1, PDAP1, NFE2L2, MT-ND2, SHMT1, IER3, DHRS7, GSTM1, BIRC5, MX1, PITPNB, TET2, SAMSN1, MAPK1, COLQ, CRTAP, NEURL3, SF3B1, HNRNPAB, HYCC1, GK, LMBRD1, IGFBP2, HTRA3, ADCY10, APOC3, CREB1, SRSF11, G3BP1, IL20RA, GBP7, TRAF2, TH, PSMA5, HMGCR, UCP3, C1R, GSTM4, DAP, PDE8A, PTER, CHKB, ABCG1, SLC1A4, HSPG2, UGT2A3, ACOT4, HADHA, GYS2, TJP1, CYP19A1, DHX58, SELENOW, DNMT3A, CLPTM1L, PSMD1, PBLD, AQP3, ITPKA, CES1, DIO1, CXXC5, GAP43, STC1, FBXO30, GPAM, HSPD1, PLTP, HSPB9, MAP1LC3A, MRPL38, C1S, CHMP3, DECR1, ABCG2, ALDOA, HMOX1, HMGCS1, SDHA, ACOT7, PTGS2, DAO, STAT6, NQO1, ERP29, ALAD, LPL, SAA1, CYP2C8, EHHADH, HSD3B1, ARL4A, RPS5, CCNB2, CTSD, MGST3, BAX, TRAPPC8, JUNB, ESR2, SLC40A1, KYNU, KLF15, NDUFA5, PANK1, CDH1, INHBE, ROR2, ACTB, NIBAN1, KRT18, F13B, AK4, ACSL4, POLR3H, MIOX, TMEM14C, ATP5F1E, MT-CYB, C6, SLC27A1, AKR1C1, MYH7, THRA, MPDZ, IL1B, HSPE1, CYP2B6, HNMT, ABTB2, LIPC, ALDH9A1, SMC4, SDC2, AFM, CEBPG, ABAT, ZFC3H1, PIKFYVE, TLR3, NSDHL, APOC4, CEBPD, KRT19, PPARGC1A, ELF3, APLF, CYP17A1, CHD9, ACOT2, ID1, AQP8, DLC1, FDPS, CYP4A22, MAT2A

Column: Table1.xlsx-S2-Supplementary_Table2_Summary_of_COPD_differentially_expressed_genes_and_GO_KEGG_enrichment_analysis_results
Genes (572): ANKRD36C, ITGA10, HLA-DOA, BLVRB, SHMT2, CALU, POSTN, ABCB6, IARS1, NANS, KCNAB1, PLCB4, CAPN3, CTSW, IL1B, IER2, METTL1, ADGRL3, BMP1, SEMA3G, SLC39A7, ACAT2, OTUD1, CRISPLD2, SLC40A1, DPP4, CP, PLPPR4, NRXN3, LILRA6, ECHDC2, NCKAP5, LTBP4, ICAM4, CD5, SYTL2, GOLGA8A, HMGCLL1, GALNT15, CD48, ABCD2, CNR1, SLC4A5, CXCL2, P2RY1, PCDHGA10, PTGER2, KLF10, TMEM232, ITIH5, FAXDC2, MS4A4A, TENM1, NR4A2, TNIP3, YARS1, SLAMF7, STAB1, KRT7, MUC15, HLA-DOB, JAM2, SH2D1B, FREM1, PSAT1, XAF1, TNFSF10, GEM, AQP9, GOLGA8B, PDE5A, CX3CL1, PLXDC1, CASQ2, CCDC141, PTX3, HMCN1, TTLL3, PLK2, DKK2, ACOXL, MRTO4, PTGS2, IDH1, TNR, CNTN1, PYHIN1, FCRL3, EGR2, CABLES1, AHCY, HBB, TIMP4, CYSLTR1, LRRC36, GLT1D1, CTSE, NRN1, TRIL, CNIH4, KLRF1, GPR4, FADS2, ABCA9, PER3, LRRN3, LIPG, ZNF528, GBP5, PKP2, SYBU, LYZ, SLC1A3, PTPRQ, GBE1, MYH11, PDE7B, CCR1, CTSL, CXCL9, VCAM1, SIGLEC1, EPB41L5, IRAK3, CD163, FGD2, VCAN, SAMD3, CORIN, SDR16C5, ARHGAP15, NKG7, NLN, KNSTRN, ENTREP1, FMN1, PREX2, CCN1, SLIT3, P2RY10, PRSS12, ZC3H6, SPP1, CYSLTR2, MS4A2, COL8A1, ABCA10, SLC7A5, STEAP4, GPM6A, S100A12, PI3, CHIT1, ARG2, CD3D, BMP5, ALOX12, RFTN2, THBD, GBP1, SLC14A1, ITGAL, RPF2, DPT, IRF1, F2RL3, PLCB1, CTSF, SLC7A1, AIMP2, DCC, AKR1C3, CD79A, IL33, ZBTB16, PIGW, EIF4EBP1, MT1X, HLA-DQB1, TUBB1, ANKRD36B, CCL2, ATF3, NME1, NQO2, SLC2A12, APOBEC3G, CD27, NXF3, HDC, ABCC8, CD177, PLA2G10, WDR12, PCDH18, DHCR7, ZNF704, H2AC12, CLEC4E, HMOX1, CBS, CCN4, TCF21, JUNB, FKBP5, FADS1, PRTFDC1, FGA, ZNF483, ZDHHC9, FRAS1, PAMR1, C9orf152, PIEZO2, NLRC4, TXNRD1, HSD17B6, BTG2, AZGP1, ZMAT1, LAMA2, NOS1, NR4A1, FLT1, TFCP2L1, STON1-GTF2A1L, GLT8D2, HLA-DPB1, SELE, GBP4, ECRG4, GFPT1, NFATC2, SLC36A1, STAT4, SIGLEC16, NFE2, RARRES2, KLRG1, SIGLEC9, NTRK2, KRT19, CPED1, PLA2G2A, IQCN, GPATCH4, SKAP1, IL2RB, ANOS1, CX3CR1, TENT5C, MNS1, HEY2, NDUFV2, BCAT1, GARS1, DUOXA1, NELL2, GP1BA, C1R, C8B, AGBL1, CYP1B1, ALKAL2, MT1A, BNIPL, ADORA3, OVCH2, VSIG4, FPR1, TACC2, COLEC10, PLEKHH2, ADAMTS9, FXYD1, FCRL6, GFPT2, FASN, PCSK2, RRM2, TRIB3, S100A8, ACE, GPR174, PCDHGA8, ACSL1, CLEC2D, SLC39A14, SRPRB, SPEF2, ADHFE1, CD3G, NT5E, GZMK, VEGFD, CFAP44, ETV5, SH3PXD2B, ITGA8, LYVE1, SEMA6D, JCHAIN, P2RY14, PTGDS, SLC7A11, HYOU1, KLRB1, GKN2, MMP7, CD69, GASK1B, OR52N4, FUT3, FAM13C, ABI3BP, ALOX15B, TOP2A, IL1R2, ENO1, PIM2, ISLR, NR4A3, VWA3A, GSTM2, GXYLT2, ABCA8, RASGRP1, MARS1, CH25H, MS4A1, FRZB, FAT3, UACA, CEP126, TESPA1, MGST1, MT1M, JUND, SEMA3E, TRAF3IP3, DUOX1, AKR1C2, AOX1, FOS, CCL5, TXN, EGR1, ERP27, SEMA6A, IL2RG, PTGDR, STAMBPL1, TRAT1, TIMP1, ABCA6, SERPINA3, SLC25A27, CCL18, SLCO1A2, PISD, ST6GALNAC3, SLC11A1, CD1E, SIGLEC10, MAMLD1, HGF, HLA-DQA1, IL6, GGTA1, ZFP36, HIGD1B, ADRA1A, CD96, NFKBIZ, BTN3A3, GOT1, PHGDH, LRRTM4, SLC5A6, SERPINF2, SLC18A2, SPON1, MYH10, ICOS, PGD, ADGRV1, TARS1, SAA1, ST8SIA6, RAMP2, IL17RB, CENPN, TXLNB, RYR2, CFTR, MTHFD2, CCN2, CD83, KLF12, OR5P2, CPA3, PIK3CG, HRH2, ARHGEF6, FPR2, ADGRG3, FOSB, MGAM, RTKN2, GGT5, FGR, MEGF9, LTBP2, HTR3C, SEMA3D, NTNG1, TMTC1, HPGDS, GCLM, YPEL1, HACD4, TRPC6, ADGRG1, TPPP3, ANK2, MPP1, CCL23, ANO1, ADRA1B, WEE1, OR5P3, SHISA3, SFN, PLA2R1, SLC5A8, PRR16, TNFRSF11B, OLFML1, LILRA3, APLNR, MARCO, COL6A6, ACKR1, IER3, PTCHD4, AARS1, OFD1, SLC50A1, KIAA1217, TGFB2, PCDH15, TRPC1, PNRC1, MS4A14, GLDN, MERTK, PCDHGB5, ANKRD36, LDLRAD3, ARHGEF38, SLCO4A1, EPHX2, SRPX, COX7B, PCLAF, RPS6KA2, HSPA5, ROBO2, AMPD1, KHDRBS2, SRXN1, UCHL1, HKDC1, DDIT4, CTH, CCL8, TNC, EGR3, PLAAT2, MMRN1, EBP, VSTM2L, S100A9, ANPEP, ALPL, PYCR1, EDNRA, JUN, OGN, SCNN1G, PRR15L, FMO3, TFEC, MMP8, VARS1, CUBN, OLFM1, FAM162B, TCP11L2, LCN2, PLA2G4C, HLA-DPA1, ZBTB20, ORM1, CXCL1, C1QTNF7, NUDT16, ANLN, RGS18, SLC35B1, TSPAN11, MFAP4, COA7, FAM111B, BTN3A1, CCT5, HBEGF, CCDC146, PDLIM3, CYBRD1, WFDC2, RIDA, ANKRD44, GSTM5, PGC, ADM, SLC16A6, MAPK10, CFD, KCNQ3, FGL1, HMGB3, FAH, ECM2, RNASE2, MME, ADGRE3, TIMM17A, IL10, RGS5, VSNL1, HLF, ARG1, SLC6A4, ANGPTL1, NQO1, SGIP1, PLIN2, MS4A6E, ITGA4, SULT1B1, CXCL12, NACC1, CSPG5, CD3E, MYOCD, THEMIS, CD2, DMBT1, SYNPO2, ADAMTS15, EPHX1, CXCL10, LUM, NAIP, PKHD1L1, ASPN, TRIB1, SH2D1A, GSTT1, CD1C, INHBA

Column: Table1.xlsx-S3-Supplementary_Table3_Genes_in_modules_identified_by_weighted_gene_co-expression_network_analysis_WGCNA
Genes (204): DPM1, IDI1, RAB33B, CLOCK, SGCE, UTP23, ZNF845, HPRT1, PTPN12, NUDCD2, EIF3M, SNRNP48, RMND1, H2AZ2, ZNF501, DUSP2, DCLRE1A, PNPLA8, DNAJC28, HAUS6, MKKS, CCDC59, NT5C3A, AKAP5, ACTR10, NCK1, RAB27B, LMBRD2, UBXN2A, TMEM167A, CIAO2A, WBP4, GINM1, ZBTB8A, CUL2, ZNF780A, RAB28, GXYLT1, PLEKHF2, ZNF385A, TRAPPC6B, C3orf38, GP1BA, PPBP, IMPA1, TNFSF4, GUF1, LRP12, NOL11, FAM204A, FLVCR1, SPOPL, BORCS7, RCN2, TMEM126B, UGP2, B3GALNT1, RGS18, TMX3, SCP2, SMIM30, ACAT1, TXNDC9, RMDN1, COQ3, NAE1, ZNF25, ZNF112, STXBP3, KATNAL1, SGCB, NDUFA5, SEC11C, TSNAX, SOCS4, CLSTN3, CCPG1, TBC1D31, BORA, KIAA1586, YEATS4, SLC30A9, SLFN14, UCHL5, TOR1AIP2, LSM6, RBM7, SAR1B, ITGB3, MED4, NDUFAF1, ZNF615, CCDC68, CHURC1, TMEM87B, THUMPD1, ADAM32, DTWD1, ZNF823, N4BP2, HNRNPA1, ZNF124, ZNF354A, ZNF470, APC, RB1, QNG1, ATP6AP2, PUS7L, ZNF543, SPDL1, JRKL, KPNA4, ACER3, INSIG2, ARL1, ATP6V1C1, RAB4A, RRM2B, PRKAR2B, TGDS, METTL6, TMEM17, AZI2, ANKRD49, NKIRAS1, FAHD1, ZNF616, IPO8, CDK2AP1, CCDC25, RAB18, GLO1, RMND5A, DOCK6, NFYB, PHAX, TM2D2, MSANTD4, RHOBTB3, ARSK, RPAP3, THOC7, SNX7, P2RY12, DNAJC24, ZNF267, RUNX1, LDHB, ZNF570, GSKIP, EXOG, GTPBP8, PIGX, CCNC, TMA16, HEBP1, PPID, HAT1, TBPL1, SFT2D1, FPGT, RAB2A, ZFP62, TDP2, CAPZA2, FBXO5, BBS10, GET1, ARL6, TUBB1, AKAP19, HAUS2, MIS12, DCPH1, SNX16, TAF1D, BET1, ZNF639, GALNT1, ZNF654, MOV10, ZBED11, SRFBP1, RAD17, ZFAND1, CDKL1, MRPL42, GPN3, SLU7, UPRT, SYF2, MOSMO, SLC25A24, CBR4, SLC30A6, NTAQ1, RPL31, PPP2R3C, FAM221A, PAIP2, G2E3, TRAPPC13, DEGS1

Column: Table1.xlsx-S3-Unnamed_1
Genes (374): PCYOX1, HMGA1, MTERF2, FRY, PLEKHA5, CHST15, CNTN1, NOP2, S100A4, OMA1, ROBO2, SSR4, FHL3, CARF, CUBN, RNASE2, TPI1, KRT19, DDR2, CGNL1, CEP85L, HMGCLL1, TXLNB, IL10, TCF21, TFRC, SPOCD1, RHOBTB1, PCDH15, LRRC36, KIAA1328, FUT3, FMO2, PHGDH, CACNB4, KLHL3, EIF4EBP1, PLAAT2, SLC4A4, COL4A3, SLC16A4, NAALAD2, RCN3, CBS, PCDHB5, UCHL1, GTPBP4, ENTREP1, MIF, TRPC6, AAMDC, MME, RGS5, AR, DYNC2LI1, SERINC5, MYDGF, NTNG1, GTF2IRD1, PCDHB10, N4BP2L1, PFKP, RPN1, GNL3, NDUFA1, TRANK1, ST8SIA6, FOLR1, TMED9, YPEL1, ANGPT1, KPNA5, ARHGEF37, SGIP1, SHMT2, SLC1A5, ITIH5, TDRD10, MTFP1, NME1, MFAP4, KLF12, MPP1, ABCC9, ARAP2, LTBP2, PSMC5, PCDHB14, CTPS1, CPA3, CTSE, STEAP3, ARHGEF38, GFRA1, LSAMP, PCYT2, MLLT3, SEMA6D, PI3, SLC5A6, SAA1, CABLES1, FRZB, E2F3, NACC1, KLHL13, GULP1, DUSP19, ARB2A, SELENBP1, GFUS, ADD3, SF3B5, MEGF9, TUBD1, SLC39A14, B3GAT3, ORM1, BCL2L1, SOAT1, CLUH, SLC9A9, ZNF471, ASS1, ADGRL3, VSTM2L, FILIP1L, C1QBP, IKZF2, PCMTD2, SLC39A7, RTKN2, RNASE4, SLC7A1, RAB20, FKBP11, AHCY, FGFR3, SPTLC3, MACF1, EYA4, SLCO1A2, FXYD1, SELENOS, PRSS12, CSPG5, BZW2, P2RY14, KCNA3, CTSL, HSPA1A, TP53INP1, HMCN1, ABI3BP, MCOLN3, RFTN2, NANS, ZNF135, ANTXR1, TFDP2, EPHX2, OVCH2, TCP11L2, CPE, MVB12B, SPEF2, HEXB, NCKAP5, EPHX1, CCL28, SLC7A5, BNIP3L, TXNRD1, PISD, MBOAT1, LRP8, MBD5, DENND11, ENO1, TSPAN12, METTL1, PTGDS, ADAMTS2, BTBD8, ABCA8, SLC35B1, PTX3, OR56B1, ADGRE3, NCR3LG1, FREM1, OVCH1, ABCB6, LAMA3, HMOX1, DCN, ARPC5L, LMO7, FAS, TXN, KRT7, TNC, PDK2, UNC5C, C21orf91, FSTL3, FAM13C, CHDH, PRDM6, OR52N4, INTU, POP1, NPHP3, LRP4, RPS6KA5, PSMA7, ULK2, SLC44A3, VSIG2, C1R, PLCE1, PLIN2, KHDRBS2, PLCB4, YARS1, MARS1, CNKSR3, PDE5A, COL21A1, CPED1, PGLS, KRT8, BNIPL, AKAP6, VDR, FCER1A, SLC7A11, RABGAP1L, ZBTB20, MS4A6E, BMP5, CCN4, ZNF528, KIAA1217, NFIA, ASPN, LDLRAD3, PLSCR4, SEMA6B, INPP4B, PPIF, KCNAB1, SEMA3D, HSD17B6, TTYH3, ADRB2, PLAAT3, PRKAA2, SMARCD3, CYBRD1, CORIN, HOMER1, RBM3, HLA-DPA1, CASP12, AKR1C2, KCNQ3, HYOU1, SGCG, RALGAPA1, NCALD, PLVAP, EMC3, LCN2, CADPS, SFN, NECAB1, ZC2HC1A, WFDC2, NOL6, FAXDC2, SEMA3F, SELENOP, ADGRB3, TRPC1, PDE7A, PLCB1, ANTXR2, C1QTNF7, SLC49A4, PCDHB9, LRRC25, FAT3, ZC3H6, GRAMD1C, SLC18A2, RAP2B, ACTN2, ZNF559, PSAT1, ZMAT1, EFCAB13, MANF, MTHFD2, ANK3, BLVRB, CCT3, ANKRD29, NFIX, OR5P3, CLPTM1L, ZNF610, HKDC1, GSTM5, DUSP23, ANOS1, GPRASP1, GLCCI1, PGD, FAH, TIMP1, ZNF483, SIGLEC6, RYR2, SURF4, FMO4, HACD4, GLT8D2, DDX21, DCXR, PKDCC, COL6A6, LRRN3, ITGA9, FREM2, ZNF704, ENPP3, MRTO4, RNF144A, BYSL, DCAF4, SLC68A1, PLA2R1, PATJ, TSPAN6, ADGRG1, EPB41L5, TSHZ2, UACA, GPR155, PHOSPHO2, PREX2, DPYSL3, OGN, C16orf89, CDC14B, ASPA, ATP9A, FGFR2, COX7A2, BMP3, ACOX2, IPO4, PTP4A3, VSIG4, HDC, PYCR1, LGALS1, SRXN1, PCDHGB7, ECM2, JCAD, GPR4, CLTB

Column: Table1.xlsx-S3-Unnamed_2
Genes (283): TTC14, KLHDC1, CLK1, ZNF772, CDC42EP1, PDCD4, MS4A2, WDR33, USP40, ZNF43, PCMTD1, GARNL3, WDR19, ZNF626, OFD1, PEDS1, EMP3, NAALADL2, ZNF763, NTN4, C5, ZNF564, MTF2, ZNF141, KLHL24, VXN, ARID4A, SENP7, CCR1, ABCA9, AHI1, EMD, PPIP5K2, ANKRD26, ZNF700, HOXB3, ZBTB1, HIBCH, SDCCAG8, SPNS2, TRIM52, NBEAL1, ARHGEF28, ZNF776, SLC35A4, TLCD3A, ZNF721, TRMT1L, ODF2L, GANC, ZNF14, CFAP44, TTC21B, ZNF292, L3MBTL3, NEK3, PIGN, ACSS3, DORIP1, RUFY3, ZNF350, TMEM74B, BAZ2B, ALDH18A1, ATP5MC1, ICA1L, KDM3A, REV1, MTURN, ZNF638, EFCAB7, BCLAF3, SNX25, TAS2R4, CPSF6, HSD17B11, SPATA6, SMC4, STK40, DGKE, XPO1, TIMM23, ZNF841, EIF4A2, CEP126, ZNF221, ZNF138, ARG2, CTTNBP2, ZNF189, CASD1, NSUN6, ATM, SRSF11, FAT4, HNRNPA2B1, BAK1, DZIP3, RAB25, POLI, SEPSECS, KRT18, PEF1, TIA1, ECHDC2, TMEM141, ZNF518A, ADAM20, ADAT2, TBC1D2, TUBB6, SCAPER, ABCA5, RBM41, SLC61A1, ZNF273, LYRM4, DUSP7, SPATA6L, ACOT13, ELOVL1, TEAD4, TARBP1, ZC3H7A, DCUN1D2, C6orf163, CC2D2A, UHRF2, ZNF224, NAA16, ZNF253, ZNF254, CYP4X1, ZNF160, LIAS, ZNF577, PLEKHO2, AMY2B, RNF180, ZNF248, ZNF83, ATP6V0D1, CEP192, MTARC2, GRB14, OR52H1, NSMCE4A, DCUN1D4, SFPQ, NKTR, MLH3, S100A16, MBTD1, PRPS1, YPEL2, HINT2, PTBP2, DMTF1, RRP12, ZNF302, RBM39, SLC25A27, ABCA6, ZNF594, STRBP, ZNF334, CLDN7, ANKRD36B, CIRBP, ZNF33A, ARMCX4, ZNF844, CACNA1D, ZNF780B, ZNF585B, ZRANB2, EMC6, PTPRD, PEG10, SPICE1, G6PC3, MAPK10, MRE11, ZNRD2, GLMP, ATOSA, ZNF717, PPWD1, ADHFE1, ORMDL2, ANKAR, ZNF682, UTP4, GPR21, ZNF117, KMT5B, PNISR, BTAF1, CLN6, ELAPOR2, PTPN13, ABCA10, CCDC30, CRYZL1, RAD54B, TNRC6A, ACACB, LIPG, ANKRA2, ACADL, FAM185A, GOLGA8B, PSMB3, MAP2K3, ZNF91, KPNA2, LCA5, LUC7L3, ZC3H11A, RMDN2, SLC26A9, SETMAR, RNF217, ATXN3, LILRA3, JAK2, ANKRD36C, DYNC2H1, GALE, CCDC14, CEP95, CCDC191, NINJ1, ATAD2B, MICU3, NRM, FAM111A, LUC7L, DLG2, PRPF38B, DIAPH2, CENPC, TENM1, ZNF585A, TAS2R14, BLOC1S1, ZNF510, ZNF431, KCNT2, BRWD1, ANKRD36, CCNG2, OGA, KANSL1L, NAXE, ITGA8, RSRP1, SENP6, SLC60A2, PSMC4, CCDC171, ACCS, BKGD, TUBA1C, HNRNPA3, ZNF37A, ADGRV1, PRELID1, TMX2, PAIP2B, F11, CRIPT, KLHDC2, ZNF266, GBA1, SREK1, KIF27, GDF5, ZNF737, RBM25, CLK4, GOLGA8A, CCDC167

Column: Table1.xlsx-S3-Unnamed_3
Genes (229): DNAJB9, SLC31A1, NEDD4, RAC1, SPMIP6, MAPK8IP3, PHYH, AP1G2, RIOK2, RCHY1, SUGP2, IFT172, ME1, KAT2A, PDCL, CENATAC, HDIP1, C14orf119, HINT3, FNBP4, SC5D, LENG8, ISY1, HACD2, UPF3A, CEP15, JMJD7, LYPLA1, MOCS2, ANKZF1, GALNT3, PNO1, MMGT1, GABBR1, RCN1, CSAD, GPX8, RAMAC, CHP1, PPP2CA, UBR7, IFIT5, PAN2, CIITA, VBP1, ACIN1, NETO2, TPMT, UGDH, ZBTB12, HTATIP2, DDAH1, EGFL7, SZT2, NLRP1, BRIX1, CAPN3, NMI, GTF2H3, CLIC2, ARPC4, LY6G5B, PLS1, LCMT2, KLF2, BCL2L11, TTLL3, ZNF22, DGKA, NDUFAF4, E2F5, PLCB2, AMT, MANSC1, RRAGC, PILRB, MRAS, RNASE1, DNAH1, THBS3, RBBP9, RBM6, NRBP2, FCHSD1, MUSTN1, CCNL2, BPNT2, LSM5, GABRE, WDFY4, MRPS17, AKNA, KDELR3, NISCH, CHCHD1, TMEM60, TMEM14C, LMBR1L, SPG7, CHMP2B, MCFD2, MFAP3, CYP2D7, UBTD2, FBRSL1, ENGASE, TUBA4A, AGA, NPFF, MYO15B, PSMA4, KRTAP5-7, SHANK3, PGGHG, AKAP17A, UBE2A, PAK1IP1, TOM1L1, ABRACL, CPSF1, ATP6V1A, MRPL18, PRXL2C, LUC7L2, LCAT, TMEM234, PDRG1, MOSPD1, ITIH4, SNED1, CISD2, MSMO1, ESAM, TCEAL8, DSG2, FGD3, MAN2C1, PCDHGC4, SLCO4C1, LCE1D, ARSJ, BAG2, QTRT2, LAMTOR3, ARHGAP4, BMP1, APBB3, PLA2G4A, PSMA2, DGLUCY, PSMD5, TOMM34, ENOSF1, RBBP8, HSPE1, COL6A2, SELENOK, NIPSNAP3A, PRPF3, TBC1D28, NOTCH2NLA, ZBTB2, TNFRSF14, TUBGCP6, BMI1, ADAMTS10, CENPT, ABCC5, SEC31B, DHRS7, ANO9, RAP2A, UTP11, CISD1, INTS3, NOTCH4, CCDC142, CARD6, SFI1, SLC25A30, LACTB2, TMEM216, ARHGEF1, NDST2, HNRNPH1, VPS26C, SNRNP70, NBPF10, EIF2S1, EPCAM, COPZ1, NOL7, ARL2BP, GMPR, WBP1, ALS2CL, ADAM33, GLA, CES4A, MIMS1, APOO, REC8, LPCAT3, PDE12, SETD9, TRAPPC4, POLR1H, ERICH1, GTF2A2, UBLCP1, DNASE1, ATP5MK, NKAPD1, PIGL, MRPL46, CFL2, TSEN15, ACAP1, PER1, LSM3, OGT, PPP2CB, HSPA13, C5orf22, VTI1B, VTA1, GAS2L3, DTX3L, FERMT2

Column: Table1.xlsx-S3-Unnamed_4
Genes (102): VPS37B, RCAN1, CCNL1, RGS16, JUND, PER2, BCL3, RRAD, ICAM4, SRF, RELB, NFKBID, PTP4A1, EGR2, MYC, NR4A2, ZBTB21, FOXP4, MPZL3, TNFRSF10D, PIM1, SOCS3, PRR15L, NR4A3, MLF1, CH25H, SERTAD1, FOS, RNF122, LMNA, DUSP1, PLAUR, HBEGF, ZNF57, RBM45, PPP1R10, JUN, PTGS2, NFKBIZ, DYRK3, C11orf96, DNAJB1, B3GNT5, BTG2, ZFP36, MYADM, KPNA7, LDLR, PDLIM3, LRRFIP1, SLC25A25, ARL5B, IER2, IQCN, ICAM1, ZC3H12A, PIGA, JUNB, ATF3, EGR3, KLF10, OTUD1, TIPARP, BHLHE40, SERTAD3, DUSP6, ELF3, CSF3, NFKB2, PPP1R15A, CCN1, GADD45B, MIDN, LIF, ITPKC, DUSP16, EPHA2, CD83, CXCL1, PLK3, IER3, FOSB, CX3CL1, MAP3K14, TRIB1, IRF1, CSF1, TSC22D2, IL6, KDM6B, CXCL8, PPP1R15B, CXCL2, RHOB, EGR1, KLF6, BMP2, TMEM88, ARID5A, NR4A1, RASGEF1B, TNIP3
